Gene lists read by software from the paper's tables and supplementary files (Rummagene). Names were converted to human gene symbols, whatever the organism studied; row order is not kept.

Genes (20): RCOR1, ZKSCAN1, SIN3A, KAT2A, ZC3H11A, ZNF384, EP300, ETS1, CTCF, E2F4, HCFC1, CHD1, UBTF, MYC, SMC3, CHD2, BHLHE40, TBP, GATA1, USF2
Column: ncomms5723.nxml--Transcription_factors_binding_to_region_A2-A3
Caption: factors, such as c-myc and c-jun, bind to the A2-A3 region (Fig. 3c and **Table 2**)  Transcription factors binding to region A2-A3BHLHE40CHD1CHD2C-junc-Mybc-MycCORESTCTCFE2F4ETS1GATA-1GCN5HCFC1JunDMaFkMaxMazMxi1NELFeNrf2p300Pol2Pol2phosphoS2Rad21SIN3ASMC3TBPUBFUSF2ZC3H11AZKSCAN1ZNF384ZNF-MIZD-CP1

Paper: PMC4164772
